Paper: PMC8241442
Gene lists read by software from the paper's tables and supplementary files (Rummagene). Names were converted to human gene symbols, whatever the organism studied; row order is not kept.

Column: elife-63021-fig5-data1.xlsx-Figure_5B-Unnamed_1
Caption: Source data for Figure 5
Genes (10): RBM4B, IGF2BP1, PTBP3, MATR3, RAVER1, HNRNPUL1, RBM14, IGF2BP3, PTBP1, RBMX

Column: elife-63021-supp1.docx-0-Supplementary_File_1_List_of_262_reported_ID_related_genes_from_database_and_literature_screening
Caption: efforts, we performed the target region capture-sequencing that covered 262 known ID-related genes (see **Supplementary file 1**)  List of 262 reported intellectual disability-related genes from database and literature screening
Genes (27): AGTR2, AFF2, ATRX, AP1S2, ASL, BRWD3, ASCL1, CDH10, ACSL4, ARG1, BCL2, ADAM9, BDNF, BCL2L1, AVP, ATP6AP2, APP, ARHGEF9, ATP7A, ALS2, ARHGEF6, CASK, ASS1, ABCD1, BCOR, ARG2, ARX

Column: elife-63021-supp1.docx-0-Supplementary_File_1_List_of_262_reported_ID_related_genes_from_database_and_literature_screening_1
Genes (27): CKB, CDKL5, CNTNAP1, CTNNB1, CYFIP2, CNTNAP4, CKMT2, CRH, DCX, DCC, CNTNAP2, CKMT1A, CNTNAP3, CNTF, CDK5, CHRNA1, CKM, CUL4B, DISC1, DCLK1, CYFIP1, CKMT1B, CDH9, CLCN4, CNTN2, CHD8, CNTNAP3B

Column: elife-63021-supp1.docx-0-Supplementary_File_1_List_of_262_reported_ID_related_genes_from_database_and_literature_screening_2
Genes (27): ELFN2, DLG2, ESR2, DLGAP2, DVL1, ESR1, FLRT3, FGD1, DLG3, ELFN1, FGF13, DLG4, DYRK1A, DMD, DKC1, EPHA7, FLRT2, FANCB, EIF2S3, EFNA2, FLNA, FMR1, DRD2, FLRT1, DRD1, EN1, EN2

Column: elife-63021-supp1.docx-0-Supplementary_File_1_List_of_262_reported_ID_related_genes_from_database_and_literature_screening_3
Genes (27): HCCS, GK, GDI1, GAD1, HOMER1, GRIK2, HPRT1, GPC3, GRIA2, GATM, GAMT, HCFC1, GRIN2B, HES3, FTSJ1, FUS, GRIA3, HES5, GRM5, FOXG1, HOMER2, HDAC8, FSTL1, GRIN2A, HES1, HDAC6, GAD2

Column: elife-63021-supp1.docx-0-Supplementary_File_1_List_of_262_reported_ID_related_genes_from_database_and_literature_screening_4
Genes (27): ISL2, JAK2, KRAS, IQSEC2, KLF8, LRRTM3, LRRTM4, ISL1, MAGT1, IL1RAPL1, MAOA, MBD5, ADGRL3, IKBKG, LRRTM1, LHX6, IGBP1, LAMP2, LAS1L, KDM5C, ADGRL2, LRRTM2, IDS, HSD17B10, MBD3, NEXMIF, HUWE1

Column: elife-63021-supp1.docx-0-Supplementary_File_1_List_of_262_reported_ID_related_genes_from_database_and_literature_screening_5
Genes (27): NLGN2, NEUROD2, NUMBL, NDEL1, NOS1, MED12, NRXN2, NRAS, NHS, NDUFA1, NRCAM, NLGN1, NPAS3, NRXN3, NOTCH1, NPAS4, NRXN1, NAA10, NLGN3, NOTCH3, MID1, NLGN4X, MBTPS2, NSDHL, MECP2, NDP, MTM1

Column: elife-63021-supp1.docx-0-Supplementary_File_1_List_of_262_reported_ID_related_genes_from_database_and_literature_screening_6
Genes (26): PQBP1, OTC, PRPS1, OAT, OPHN1, RAB39B, PGK1, RAB40AL, PHF6, OCRL, OFD1, PLP1, PORCN, PAFAH1B1, PHF8, PAK3, RBM10, RAPSN, PTEN, PRKN, PAX7, OLIG2, PDHA1, PSEN1, OXT, PCDH19

Column: elife-63021-supp1.docx-0-Supplementary_File_1_List_of_262_reported_ID_related_genes_from_database_and_literature_screening_7
Genes (27): SLC6A11, SLC18A2, SLC6A19, SLC17A7, SLC6A2, SHH, ROCK1, SLC18A1, SLC6A12, SLC6A14, SLC6A1, SLC1A3, SHROOM4, SLC6A18, SHANK2, SLC6A15, RELN, SLC17A8, SLC6A13, SHANK1, RET, RPL10, SHANK3, SLC32A1, SLC6A20, RPS6KA3, SLC16A2

Column: elife-63021-supp1.docx-0-Supplementary_File_1_List_of_262_reported_ID_related_genes_from_database_and_literature_screening_8
Genes (27): SOX2, SLC6A3, SYN1, SMS, STX1A, STX4, STX3, SYNGAP1, SLIT2, SOD1, SOX3, SRGAP2, SMC1A, SRPX2, SLC6A9, SLC6A6, SMAD4, SYP, SNAP25, SRGAP3, SLC9A6, SYNGR1, SS18L1, SMO, SLC6A7, SLC6A8, SRGAP1

Column: elife-63021-supp1.docx-0-Supplementary_File_1_List_of_262_reported_ID_related_genes_from_database_and_literature_screening_9
Genes (19): ZNF711, SYT1, TIMM8A, WNT3A, TLX3, UBE3A, ZNF81, ZNF674, ZDHHC15, THOC2, SYT4, UPF3B, SYT5, ZDHHC9, TH, ZNF41, UBE2A, TSPAN7, TARDBP
